Paper: PMC10336256
Source: Rummagene, which extracts columns of genes from supplementary tables. Genes are given as human symbols even where the study used another organism, and not in the table's order.

Column: BLOODA_ADV-2022-009521-mmc1.pdf-11-Unnamed_6
Caption: Supplemental Methods, References, Figures, and Tables
Genes (9): ATRX CD79B EZH2 HRAS KMT2D MYD88 NF1 NRAS TP53

Column: BLOODA_ADV-2022-009521-mmc1.pdf-17-Unnamed_0
Caption: Supplemental Methods, References, Figures, and Tables
Genes (11): BCL2 BCL6 CD2 CD5 DNTT MME MYC PAX5 PDLIM7 PWWP3A TNFRSF8

Column: BLOODA_ADV-2022-009521-mmc1.pdf-18-ABL1
Caption: Supplemental Methods, References, Figures, and Tables
Genes (27): ABL2 ACVR1 ACVR1B AJUBA AKT1 AKT2 AKT3 ALK APC APOBEC3G AR ARAF ARFRP1 ARHGAP35 ARID1A ARID1B ARID2 ARID5B ASH2L ASXL1 ASXL2 ATF1 ATM ATR ATRX AURKA AURKB

Column: BLOODA_ADV-2022-009521-mmc1.pdf-18-AXIN1
Caption: Supplemental Methods, References, Figures, and Tables
Genes (27): AXIN2 AXL BAP1 BARD1 BCL2 BCL2A1 BCL2L1 BCL2L12 BCL2L2 BCL6 BCOR BCORL1 BLM BRAF BRCA1 BRCA2 BRD4 BRIP1 BTG1 BTK CALR CARD11 CBFB CBL CBLB CCND1 CCND2

Column: BLOODA_ADV-2022-009521-mmc1.pdf-18-CCND3
Caption: Supplemental Methods, References, Figures, and Tables
Genes (27): CCNE1 CD274 CD79A CD79B CDC42 CDC73 CDH1 CDK12 CDK4 CDK6 CDK8 CDKN1A CDKN1B CDKN2A CDKN2B CDKN2C CEBPA CHD1 CHD2 CHD4 CHD5 CHEK1 CHEK2 CIC CLDN18 CNOT3 COL1A1

Column: BLOODA_ADV-2022-009521-mmc1.pdf-18-COL2A1
Caption: Supplemental Methods, References, Figures, and Tables
Genes (27): CRCT1 CREB1 CREBBP CRKL CSF1R CSF3R CTCF CTNNA1 CTNNB1 CUL3 CUX1 CXCR4 CYLD DCC DDIT3 DDR2 DDX3X DDX41 DGKH DICER1 DIS3 DNAJB1 DNMT3A DOT1L DUSP2 DUSP4 DUSP6

Column: BLOODA_ADV-2022-009521-mmc1.pdf-18-DYNC1I1
Caption: Supplemental Methods, References, Figures, and Tables
Genes (27): EBF1 EDNRB EGFR EGR1 EIF1AX ELF3 EMSY EP300 EPCAM EPHA2 EPHA3 EPHA5 EPHA7 EPHB1 EPOR ERBB2 ERBB3 ERBB4 ERCC1 ERCC2 ERG ERRFI1 ESPL1 ESR1 ESR2 ETS1 ETV6

Column: BLOODA_ADV-2022-009521-mmc1.pdf-18-EWSR1
Caption: Supplemental Methods, References, Figures, and Tables
Genes (27): AMER1 EZH1 EZH2 FANCA FANCC FANCE FANCF FANCG FANCL FAT1 FAT3 FBXW7 FGF10 FGF14 FGF19 FGF23 FGF3 FGF4 FGF6 FGFR1 FGFR2 FGFR3 FGFR4 FH FLCN FLT1 TENT5C

Column: BLOODA_ADV-2022-009521-mmc1.pdf-18-FLT3
Caption: Supplemental Methods, References, Figures, and Tables
Genes (27): ADGRA2 FLT4 FOXA1 FOXL2 FOXO1 FOXP1 FRS2 FUBP1 FUS FYN GAB2 GATA1 GATA2 GATA3 GLI1 GLI2 GNA11 GNA13 GNAQ GNAS GPC3 GRIN2A GRM3 GSK3B H3-3A H3-3B HDAC4

Column: BLOODA_ADV-2022-009521-mmc1.pdf-18-HDAC9
Caption: Supplemental Methods, References, Figures, and Tables
Genes (27): H3C2 HEY1 HGF HIF1A HMGA2 HNF1A HOXB13 HRAS HSP90AB1 HSPA2 HSPA5 ID3 IDH1 IDH2 IGF1R IGF2 IGF2R IKBKE IKZF1 IKZF2 IKZF3 IL2RB IL7R INHBA INPP4B IPMK IRF4

Column: BLOODA_ADV-2022-009521-mmc1.pdf-18-IRS2
Caption: Supplemental Methods, References, Figures, and Tables
Genes (26): JAK1 JAK2 JAK3 JAZF1 KAT6A KDM5A KDM5C KDM6A KDR KEAP1 KIT KLF4 KLHL6 KMT2A KMT2B KMT2D KNSTRN KRAS LEF1 LIFR LRP1B LZTR1 MAML2 MAP2K1 MAP2K2 MAP2K4

Column: BLOODA_ADV-2022-009521-mmc1.pdf-18-MAP3K1
Caption: Supplemental Methods, References, Figures, and Tables
Genes (27): MAP3K2 MAP3K5 MAP3K7 MAP3K9 MAPK1 MCL1 MDM2 MDM4 MED12 MEF2B MEN1 MET MGA MGMT MITF MLH1 MLH3 MPL MRE11 MSH2 MSH3 MSH6 MTOR MUTYH MYB MYBL1 MYC

Column: BLOODA_ADV-2022-009521-mmc1.pdf-18-MYCL1
Caption: Supplemental Methods, References, Figures, and Tables
Genes (27): MYCN MYD88 MYH9 NAV3 NBN NCKAP5 NCOA2 NCOA3 NCOR1 NF1 NF2 NFE2L2 NFKBIA NFKBIE NIPBL NKX2-1 NOTCH1 NOTCH3 NPM1 NRAS NSD1 NSD2 NT5C2 NTRK1 NTRK2 NTRK3 NUP93

Column: BLOODA_ADV-2022-009521-mmc1.pdf-18-NUTM1
Caption: Supplemental Methods, References, Figures, and Tables
Genes (27): OR5L1 PAK1 PAK3 PALB2 PAX3 PAX5 PAX7 PAX8 PBRM1 PDCD1LG2 PDGFB PDGFRA PDGFRB PDK1 PHF6 PHOX2B PIK3CA PIK3CG PIK3R1 PIK3R2 PLAG1 PLCB4 PMS1 POLD1 POLE POLQ PRKN

Column: BLOODA_ADV-2022-009521-mmc1.pdf-18-POT1
Caption: Supplemental Methods, References, Figures, and Tables
Genes (27): POU3F2 PPM1D PPP2R1A PPP6C PRDM1 PREX2 PRKACA PRKAG2 PRKAR1A PRKCA PRKCH PRKDC PTCH1 PTCH2 PTEN PTK2B PTPN1 PTPN11 PTPRB PTPRD PTPRK PTPRT RAC1 RAD21 RAD50 RAD51 RAD51C

Column: BLOODA_ADV-2022-009521-mmc1.pdf-18-RAD51D
Caption: Supplemental Methods, References, Figures, and Tables
Genes (27): RAF1 RARA RASA1 RASA2 RB1 RBM10 REL RELA RET RHEB RHOA RICTOR RIT1 RNF43 ROBO1 ROS1 RPL10 RPTOR RRAGC RRAS RRAS2 RSPO2 RSPO3 RUNX1 RUNX1T1 SDHB SDHD

Column: BLOODA_ADV-2022-009521-mmc1.pdf-18-SETBP1
Caption: Supplemental Methods, References, Figures, and Tables
Genes (27): SETD2 SF3B1 SH2B3 SHH SIN3A SLIT2 SLITRK6 SMAD2 SMAD3 SMAD4 SMARCA2 SMARCA4 SMARCB1 SMC1A SMC3 SMO SNCAIP SOCS1 SOS1 SOS2 SOX10 SOX2 SOX9 SPEN SPOP SPRED1 SPRY1

Column: BLOODA_ADV-2022-009521-mmc1.pdf-18-SPRY2
Caption: Supplemental Methods, References, Figures, and Tables
Genes (27): ELOC SPRY4 SPTA1 SRC SRSF2 SS18 STAG2 STAT3 STAT4 STAT6 STK11 SUFU SYK SYNE1 TADA1 TBX3 TCF7L2 TERT TET2 TFE3 TFEB TGFBR2 TLR4 TNFAIP3 TNFRSF14 TOP1 TOP2A

Column: BLOODA_ADV-2022-009521-mmc1.pdf-18-TMPRSS2
Caption: Supplemental Methods, References, Figures, and Tables
Genes (27): CCN6 TP53 TRAF3 TRAF7 TRIM28 TSC1 TSC2 TSHR TSHZ2 TSHZ3 TSLP TTYH1 TYK2 U2AF1 USP7 VEGFA VHL WRN WT1 XBP1 XPO1 YAP1 YWHAE ZBTB20 ZFHX3 ZMYM3 ZNF217
